Paper: PMC11321695
Gene lists read by software from the paper's tables and supplementary files (Rummagene). Names were converted to human gene symbols, whatever the organism studied; row order is not kept.

Column: ADVS-11-2306514-s001.docx-3-Genes
Genes (7): GAPDH, HMOX1, BNIP3, NOS3, PDE5A, VEGFA, LDHA
